Paper: PMC5985982
Source: Rummagene, which extracts columns of genes from supplementary tables. Genes are given as human symbols even where the study used another organism, and not in the table's order.

Column: FEB4-8-897.nxml--Symbol
Caption: and 443 down‐regulated genes. Top 10 up‐ and down‐regulated DEGs were presented in Table **2**  Top 10 up‐ and down‐regulated DEGsVNN3PHC2TFEBDYSFLAT2EXTL3CEBPDAQP9FGD3TOM1GFOD1SGPP1FASLGPQLC3RHOBTB3IL2RBCX3CR1MTSS1CD48VPS29
Genes (19): LAT2, AQP9, RHOBTB3, TFEB, MTSS1, CD48, SGPP1, EXTL3, VPS29, CEBPD, GFOD1, SLC66A3, IL2RB, FGD3, CX3CR1, FASLG, TOM1, DYSF, PHC2

Column: FEB4-8-897-s001.xlsx-Sheet1-Symbol
Caption: 100 DEGs was shown in Fig. 1. All DEGs were listed in the Table **S1**  Table S1. All differentially expressed genes  Click here for additional data file
Genes (1003): NKG7, METRNL, PREX1, CSF3R, IFNGR1, MXD3, RAE1, CD55, PRKDC, CYP1B1, TNIP2, ILF2, GIMAP7, TIMM17B, GLT1D1, RCHY1, DGAT1, TUBB1, RPL19, MSRA, TGDS, SP1, POR, CLEC5A, INSIG1, SCYL1, EXTL3, DOCK10, CMTM5, TNNI2, STAT6, BASP1, SNX11, LITAF, FUBP1, SIRT7, IGFBP7, AKAP13, ZNF438, JPT1, QTGAL, SEMA4B, ABHD6, PDHA1, OGFRL1, ARRB2, GOLT1B, PHACTR1, CHMP2A, FBXL20, RNF125, SFT2D2, MRPS23, OPLAH, ETS2, PTPN6, CEMIP2, GRIPAP1, CHRNA10, VNN2, SOCS4, ACP1, GZMM, F5, SLC45A3, PLAUR, PSMC2, TXK, YWHAH, SLC2A11, SLC22A1, ZNF467, MYCT1, TMEM9B, PADI4, LMAN2, ARHGAP19, NDST1, ABCG1, NUP160, INPP5D, CAVIN2, HSPBAP1, ACOX1, CNOT3, RUNX3, MYO9B, TMTC4, LCP1, THBD, MLH3, ECE1, BMX, SYF2, ALDH3A2, TES, OTUD6B, SLC30A7, RHOF, ZNF16, CHCHD3, IFRD1, LIMS1, TXNIP, EIF5, JAML, CYBC1, RBM23, CD9, RHOT1, THUMPD3, STAT1, C5AR1, ATP6V0A1, TMEM71, DERL1, DGCR2, COPS8, PBX3, BCAP29, ANAPC5, PPM1H, RCBTB1, APLP2, PFKFB4, NARF, YWHAQ, LTBR, RPL8, PPP3CA, G6PD, VPS29, ANKMY2, HDDC2, ENPP4, PIGW, VPS37B, SCRG1, SLC35A3, GABARAPL1, HS1BP3, CD300LB, TALDO1, CD163, CSTA, ZMYM6, NTNG2, MAST3, CTSD, KCNJ15, ZCCHC17, DPY19L1, LBR, EOMES, UNC119, KCTD6, PLAGL2, RGS14, ASF1B, SLC9A8, LMNB1, ATP6V0A2, HECW2, FRAT1, ZNFX1, PGLYRP1, CD2BP2, TRIM25, SEH1L, PPP4R1, ST3GAL2, TUFT1, UNC50, KIAA0040, CXCL16, GFI1B, CCT8, DPEP3, ITGA4, ARHGAP9, HEY1, PIK3CD, SRFBP1, PLCXD1, GNPDA2, DBN1, DAPK2, TTLL4, BST1, ADCY4, CX3CR1, ANKRD13C, WEE1, PPP2R3A, C1orf174, GNPTAB, MACROH2A1, BCKDK, TGFA, SUSD1, SFXN5, KLHL2, NDUFB3, SPATS2, SIGLEC9, LLGL1, CDH2, PANX2, HAL, ZFAND1, MKNK2, CFAP161, RGS19, NUP98, VDAC3, RPL11, PER2, BRMS1, KREMEN1, NADSYN1, ALDH6A1, BCL2L12, DENND3, TRAM2, YIPF1, VAMP8, MRPS33, LRPAP1, ACAT2, PDCD6IP, PPP2R2A, CNN2, LAX1, IQCB1, IL1R2, ISOC1, STX10, STAT5B, RERE, MAP4K4, PADI2, PRMT6, SNTB1, NSMAF, UBAP1, LANCL1, GAA, PAK1, STARD10, SIDT1, GPR18, METAP1, CRY1, ESD, RTN3, OSBPL2, ADAR, NR1H2, AKR1C3, BABAM2, TBCA, FNBP4, SLC66A3, NRIP1, CLEC4E, RAPGEFL1, ACRBP, DYNC1H1, CKAP4, COMMD3, HMG20A, PLPPR2, LRRC25, KLHL8, PHKA2, NNT, EOLA2, ARV1, TRAM1, ASGR2, EPHB4, RMC1, UBE3A, CYP20A1, AGTRAP, RPL12, SPCS1, SAMD3, APEX1, DUSP5, TMEM87A, ZNF451, TNPO2, SLC25A5, LFNG, C1R, GSTO1, DPY19L4, NQO2, ELK4, USP16, ADGRG3, ATG9A, RBM3, MBD6, POLR2G, OTUD4, MYO1F, PTAFR, ORMDL1, KISS1R, LILRA2, NIP7, PSTPIP1, NOAZFP, SH2D1A, RPL22, CHSY1, IFITM2, KLF7, DYRK2, PDLIM1, ITGB1, ICAM3, XPNPEP1, TCIRG1, TTN, STK40, COX7C, REPS2, PUM3, NDUFA12, SSH2, RIN3, NKTR, ZNF341, PLK3, ACYP1, CIDEB, HCST, RHOG, SGPP1, RAB43, PHF21A, SMAD7, OTUD5, ACAA2, FLII, SKIC8, CCL5, LILRA5, GPX3, SLC45A4, GRB2, ERF, YES1, MRPL3, ZZZ3, SMG5, HCK, MANSC1, KIFAP3, TACC3, RASSF3, NSFL1C, ATP5PF, HTRA2, ABCB1, FLOT2, MAPK3, TMEM126B, RFX5, GRN, CD160, SELL, AGT, DEGS1, PDLIM7, NFKBIA, COX6C, MTSS1, SLC6A6, ADRB2, GNAI2, CEBPB, MEFV, NRG1, STAT3, ABCC5, MLLT11, CLCN3, MRFAP1L1, ZBED1, EPHB1, ADAM19, ABCA7, NRDC, FASLG, SSR4, FGD3, BRI3, RCN2, RPL36AL, CNTNAP3, WDFY3, PYHIN1, POLE3, PEF1, TBC1D2, MAK, RAB24, CEACAM3, DDIT3, TGM3, UBP1, IL2RB, RBM17, RGL2, SAAL1, SYTL3, MYB, EVI2B, PDGFD, CYP27A1, DHX34, ARID3A, TNFRSF10C, MRPL15, SH3BP5L, ITGA2B, SLC37A3, TNFRSF1B, UCHL5, SLC7A6, SLC43A2, ITGAM, SLC9A1, DENND2D, DNM2, F2R, GPSM3, NDUFB5, ITPKC, IL1R1, ANPEP, PHF12, ZFAND3, RAC2, DNAJB1, CKS1B, PPAT, STYXL1, STK39, POP4, GNG11, RABGGTB, MRPL32, LSS, CALCOCO1, KLHL6, MRPS21, PFKFB3, LTV1, SH2D1B, ALPL, DDAH2, SLC29A1, ATP6V0D1, IL1RN, BCL2, ANXA3, PF4V1, RNASE6, GLO1, MAN2A1, ERH, DNAJB5, C1QBP, KIAA0319, MTMR3, STEAP4, DEAF1, MAP4K5, AK3, GPD1L, TUBG1, RTL6, NSUN6, RALB, ZMYND12, ECHDC3, RAF1, GALNS, RNF122, C19orf12, BBX, SDAD1, ACSL1, RPS6KA1, PCNP, GPR27, ANAPC10, EXOSC8, PRKD2, TREM1, TREML2, UPF3B, SAXO6, CD48, RCN3, MAP2K4, SQOR, DNAJB9, LRRC40, SPI1, INPP5A, DMAC2L, CNDP2, NIT1, PHC2, ARL4C, DGAT2, CR1, PILRA, CRISPLD2, ST3GAL4, LARP1, AQP9, C1RL, GAB2, CGGBP1, CFLAR, UST, PCGF6, BUB3, CRBN, ACADM, COX17, AGPS, ALDOA, IL18RAP, CTDP1, PLAAT4, ULK1, ABTB1, MS4A7, FAM53C, SIPA1L2, USP3, ZNF516, KCNJ9, OTX1, HOMER3, ATP5PO, HTATIP2, LAT2, SSH3, KCTD2, CBFB, CANT1, CXCL1, WAS, COPS4, TSEN34, SOCS3, LIG3, STXBP2, RPE, PWP1, LPIN1, PNMA1, SMPD3, PARD6A, LRG1, CADPS2, FCHO2, OSCAR, TNFRSF1A, MTX1, VAPA, FCHO1, UBN1, GCH1, ST3GAL5, TFE3, CLEC4D, TXNRD1, MARK2, GDPD3, DNTTIP1, IFNG, YIPF3, MMP25, S100A6, NDFIP2, NPC1, APBB1IP, ZDHHC18, SAP30, SSB, PTGDR, RBP7, ARHGEF3, MAX, LY9, PMF1, CAP1, ADAM8, PPP1R10, RXRA, GPR160, SPRED1, MCEE, ADM, GZMA, CDC23, SINHCAF, CDK2AP1, CPD, SLC22A4, SIPA1, PUM1, TLR2, PROK2, SLA, PYCARD, SKP2, NIF3L1, ELL, PAQR6, TPM3, CD14, RAB20, ATP5MG, CALM1, HEG1, MGAT2, BBS2, ARL2BP, PRDX6, WDR75, FLOT1, SRPRB, MMD, GRSF1, PARVG, RIPK3, LAMP2, PTK2B, MX2, PPBP, HMGB2, ATP1B1, ZNF281, RRAGD, LIN7A, VAV1, PSD4, SLC25A15, PACSIN2, PITPNA, TMED3, TLR8, TUT7, NFIL3, PHACTR4, FCGR2A, MLF2, ZNF646, SERPINA1, MSRB2, LSP1, TKT, DDHD2, ANKRD46, ZNF586, MYD88, DEDD2, TPD52L2, UNC13D, MAP3K3, RNF24, STARD3, ETFA, GDI1, WWC3, WRNIP1, PSMA5, GTF2H3, ARHGEF11, DOCK5, FBXO5, CANX, TMEM41A, SNX27, TBL1X, ZMYM4, MCTP2, LTB4R, NFYC, DHX36, TBC1D14, RPS5, POLR1C, MAPK13, CXCL10, CEBPD, MPHOSPH9, ZDHHC5, EIF2B1, JDP2, FCGRT, ALOX15, PAFAH2, RHEB, CDK6, ATP6V0B, FBXO33, VAV3, CUL5, INPP1, KLRB1, FES, KLRF1, PPM1K, FEZ1, HSPE1, USP10, FOSL2, RAP2A, SNRPG, CD53, BCL6, PPA1, AKAP11, LAPTM5, CASP9, GNLY, BRWD1, KLRD1, GFOD1, B4GALT5, SNAPC3, ADGRG5, PXK, DNAAF11, ZFPL1, ADA, DNMT1, TMEM88, TLE3, LPXN, PLAC8, TLR4, NCF4, SLC15A3, ZHX1, APOL3, AATF, PPP3CC, SVIL, ZNF22, THAP11, IMP3, ZFAND2B, KLHL20, AASDHPPT, NUP107, CLC, TOP3A, DDX21, NUP37, NADK, PXN, RPL15, NBEAL2, PSMD10, RALBP1, ABHD4, MME, FBXO21, TRIB1, PRKCD, CTSC, TOMM70, PRPSAP2, CA2, LRP10, IL4R, COG6, DNM1L, PROS1, PAK2, UBQLN1, TOM1, FAM3C, SCRN1, MYBPC3, TMEM121B, DYSF, CD47, SH3BGRL2, PLRG1, ATP2C1, MVP, LILRB3, DNAJC5, CPNE2, GNB2, TMEM14C, ACTL6A, MTIF2, TNIK, CAPG, IRAK3, IRAG1, LEPROT, AOAH, GIMAP6, SIGLEC5, IFNAR1, SLC26A8, KIAA1191, PPP4C, SRPK1, PAQR8, UBTD1, FURIN, RHOC, BAIAP3, CD38, ROPN1L, TSPYL1, PPP1R3B, EHBP1, PPP2R2B, ZNF664, GOSR2, MGAM, G0S2, LCOR, ENTPD1, NDUFS4, IQSEC1, SOD1, SULT1A1, MARS2, SHKBP1, MYBPH, KCTD10, SLC25A20, LETMD1, RASSF2, PIGK, TYROBP, SYK, MAPKAPK2, GALK2, LIMK2, LIMD2, SIPA1L1, FAM20B, LY96, ADAMTS1, ITPK1, XPO6, HCLS1, TMEM126A, CHD9, DENND2C, TOMM20, PSMA3, GBP4, SMAD5, TBKBP1, KIAA0319L, PPP1R15A, MRPL18, OS9, PRKCZ, PRAM1, TARS1, FKBP5, TNIP1, HSPA6, MGLL, ZNF689, NOL11, WWP1, SH3BGR, CREB3L2, ATG7, CKAP2, CMAS, PRKAB1, CMTM2, WDR36, PLEKHM1, NAP1L1, RARS1, ACP6, PLP2, SMG7, BCOR, CKLF, PCBD2, RNF130, CDA, SULT1A2, CHN2, ZNF621, SCARB2, ACTN4, CEACAM4, BFAR, COMMD10, PIGF, MTR, HIGD1A, NDEL1, NRBP1, PPM1F, RAB3D, TMEM38B, NINJ1, TNFSF13B, GUCY1A1, MXD1, GRK6, NOTCH1, CLEC1B, ANXA11, IRS2, VCL, RAB33A, COX7A2, SLC12A9, FPR1, EPOR, HECTD1, CRTC2, ST6GALNAC2, KIAA0232, TFEB, PELI2, PTGS1, LRCH3, SLC6A16, RABEP1, HSPA14, PELI1, CA4, COP1, KLRG1, CLEC2D, CCR1, PPP1R14B, SBK1, QPCT, FUBP3, NDUFA6, TPCN2, CHST12, FRAT2, SLC11A1, RASGRP4, PDCD5, TRAPPC2, SULT1B1, MTMR12, SLC12A6, HLA-C, PCCA, ALOX5, CITED4, SOD2, ALOX5AP, CD244, IFNGR2, EIF2B2, ARAF, GTF3C2, RHOBTB3, NSUN2, YARS2, TSR1, FCGR2B, TMEM127, MAP3K11, SUPT4H1, SLC2A3, SLC49A4, IMPDH1, CYP4F3, SLC19A1, CLNS1A, HLA-DMB, MMP9, SLAMF7, S100A11, CAMKK2, GMIP, PGRMC1

Column: FEB4-8-897-s001.xlsx-up-Symbol
Caption: 100 DEGs was shown in Fig. 1. All DEGs were listed in the Table **S1**  Table S1. All differentially expressed genes  Click here for additional data file
Genes (561): STYXL1, CYP27A1, ADCY4, TIMM17B, POR, INPP5A, LRRC25, CKLF, LY96, PACSIN2, LILRB3, BRI3, ICAM3, ZFAND3, FKBP5, SCRG1, AQP9, IQSEC1, SLC19A1, RALB, ITPK1, LIMD2, SULT1B1, FCGRT, SH3BP5L, YIPF3, CALCOCO1, SIGLEC9, TREM1, FBXO33, TUT7, IFNAR1, BCL2L12, AKAP13, RAE1, PTPN6, ADAM8, MGAM, RCN3, GMIP, CD53, SHKBP1, SLC26A8, STAT5B, CD14, IRAK3, PLEKHM1, OPLAH, FBXL20, RASGRP4, CDA, CLEC5A, SUPT4H1, SNX27, MARK2, PAK1, ALDOA, PRKDC, PPP2R3A, TYROBP, WAS, SLC9A1, GABARAPL1, ANPEP, OTX1, PRKCD, SLC9A8, TPD52L2, CRTC2, APLP2, FCHO1, MCTP2, TPCN2, IL1RN, TKT, DOCK5, STARD10, MYO9B, CSTA, IL1R1, TOP3A, THBD, CITED4, UNC13D, ASF1B, KREMEN1, KLHL2, CHRNA10, ARHGEF11, CYP1B1, RALBP1, SLC22A1, TBL1X, STAT6, TMEM127, HMGB2, MAPK3, BAIAP3, MTX1, LSP1, MAP3K11, MXD3, CTSD, TNIP2, DEGS1, HEY1, KIAA0319L, TLE3, ZNF341, ALPL, ECHDC3, TLR8, TFE3, ALOX5AP, PPM1F, NRG1, ROPN1L, USP3, YIPF1, HSPBAP1, ARID3A, XPO6, ATG7, RAF1, KIAA0040, MXD1, DNAJB5, NDEL1, RNF122, VAV3, TSEN34, WDFY3, PADI2, DAPK2, CEACAM4, MX2, KCNJ15, DYSF, TUFT1, RNF130, KISS1R, BABAM2, PANX2, IL18RAP, CD55, CSF3R, TMEM88, ZNF281, AGTRAP, INPP5D, MVP, HECW2, CYP4F3, SLC12A9, GRB2, LTBR, LILRA2, HTATIP2, PIK3CD, MANSC1, DGAT1, MSRA, RAB3D, IRAG1, CEBPB, GPSM3, NOTCH1, PRKCZ, CLEC4E, PLK3, TGM3, CMTM2, STAT3, ZNF646, RNASE6, CXCL1, PHC2, ST3GAL4, OTUD5, TNFRSF10C, RAC2, TRIB1, PYCARD, SOCS3, GNAI2, HLA-C, SNX11, PTK2B, ARHGAP19, MYD88, CKAP4, PITPNA, GDI1, SLC49A4, SYTL3, PGLYRP1, BMX, RRAGD, HS1BP3, MYBPH, PLAUR, ZFPL1, JPT1, MBD6, MAST3, ADAR, KIAA0319, NBEAL2, SCYL1, ZBED1, FCGR2B, CXCL16, LBR, FLOT1, FAM53C, MEFV, SLC22A4, SLC37A3, DNAJC5, TLR4, ACSL1, AGT, BRMS1, SVIL, CLEC4D, SMG7, PILRA, PHKA2, LRPAP1, TNFRSF1B, FRAT1, TMEM121B, DENND3, UBN1, TOM1, SLC12A6, FRAT2, F5, ATG9A, PPP1R3B, CAMKK2, ABCG1, FCHO2, DEAF1, TBC1D14, TMEM71, PSTPIP1, BST1, PPP3CA, MYBPC3, SEMA4B, LMNB1, PTAFR, SAP30, FES, CNOT3, ASGR2, RAB24, SSH3, DGCR2, LIMK2, TTLL4, SLA, CFLAR, SLC11A1, DDIT3, CIDEB, CD2BP2, SULT1A1, NSMAF, ITPKC, RGS14, CRISPLD2, PRAM1, CCR1, SMG5, TPM3, CYBC1, PHF12, TLR2, LMAN2, SQOR, MAP2K4, KCTD2, CAP1, CEBPD, OS9, RPS6KA1, NDST1, IFRD1, LCOR, S100A6, ADGRG3, TNFSF13B, MACROH2A1, SIPA1, PHF21A, BCKDK, PROK2, ETS2, QPCT, IL1R2, FURIN, ABTB1, PEF1, RIPK3, PARVG, RASSF3, C1R, MAP4K4, RBP7, PFKFB3, ZNF467, NFIL3, WWC3, CPD, SFXN5, MAPKAPK2, LAPTM5, HCLS1, FOSL2, CASP9, TTN, MMP25, LIN7A, VPS37B, PELI1, CEMIP2, CHMP2A, GRN, SLC15A3, NADSYN1, SOD2, ANXA3, MYO1F, NRBP1, NRDC, ITGAM, G6PD, GAA, ENTPD1, ATP6V0B, GPX3, CDH2, ABCC5, PPP2R2A, KIAA0232, PADI4, KLHL8, DEDD2, ARAF, ZDHHC5, FLOT2, ALOX5, GAB2, ADAM19, CR1, C1RL, NADK, TNFRSF1A, DHX34, ST3GAL2, PFKFB4, TCIRG1, RERE, UBTD1, PPM1H, ST6GALNAC2, TBKBP1, CNTNAP3, HCK, EPOR, NCF4, TNIP1, FLII, PARD6A, DNM2, COP1, PELI2, TXNRD1, PRKD2, FPR1, DNAAF11, LTB4R, LAMP2, PREX1, MKNK2, CANT1, BCL6, TRIM25, HTRA2, ZNF438, PLP2, SELL, IMPDH1, SH3BGR, OSBPL2, SLC2A11, GPR27, STX10, METRNL, NDUFB3, SLC2A3, NTNG2, PAK2, CADPS2, IFNGR1, ADM, DNAJB1, PXK, KCNJ9, STXBP2, TREML2, STEAP4, VAV1, ARRB2, NIT1, MMP9, TBC1D2, ZNFX1, DPEP3, ULK1, UBAP1, SIPA1L1, SYF2, GLT1D1, LRG1, MAP3K3, SIRT7, UNC119, HSPA6, VNN2, SIPA1L2, SLC43A2, RHOG, RIN3, CA4, GNB2, OGFRL1, MAK, ECE1, EPHB1, AOAH, IRS2, SIGLEC5, NARF, ABHD4, NQO2, CHSY1, SLC45A4, EXTL3, GALNS, USP10, PDLIM7, NR1H2, STARD3, GRK6, FCGR2A, SPI1, OSCAR, GDPD3, ACTN4, FGD3, SYK, RASSF2, QTGAL, STK40, MLF2, CD300LB, ATP6V0D1, HAL, BASP1, APBB1IP, GRIPAP1, NINJ1, ACOX1, EPHB4, RTN3, PPP1R10, ABCA7, PRKAB1, IL4R, TGFA, NSFL1C, TFEB, CEACAM3, TACC3, ATP6V0A1, ELL, RXRA, CAPG, EVI2B, SSH2, ZNF586, HOMER3, LITAF, RBM23, RNF24, SULT1A2, RGL2, C5AR1, IFNGR2, LILRA5, DBN1, MAPK13, NUP98, S100A11, PPP1R15A, NFKBIA, CD163, PMF1, PPP4C, PAQR6, PLPPR2, IFITM2, TNNI2, CNN2, RAPGEFL1, NFYC, LCP1, REPS2, RHOT1, TXNIP, RAB43, ACP6, MTMR3, VAPA, TALDO1, ANXA11, G0S2, PSD4, B4GALT5, LAT2, PPP4R1, RAB20, ZNF516, CTDP1, ARHGAP9, DNTTIP1, ZDHHC18, CPNE2, SERPINA1, JDP2, MSRB2, PHACTR1, AATF, LRP10, SP1, PXN, KLF7, SLC6A6, DGAT2, ZFAND2B, SRPK1, MME, JAML, ERF, DDAH2, GPR160, PPP1R14B, RGS19

Column: FEB4-8-897-s001.xlsx-down-Symbol
Caption: 100 DEGs was shown in Fig. 1. All DEGs were listed in the Table **S1**  Table S1. All differentially expressed genes  Click here for additional data file
Genes (442): MLLT11, LTV1, BCL2, GTF2H3, CXCL10, SSR4, GZMM, EIF5, ARL2BP, C1orf174, NDUFA6, TMEM126A, ANKRD46, DNM1L, RPL36AL, RAB33A, SKIC8, CDC23, ANKRD13C, DMAC2L, SAXO6, POLR2G, CGGBP1, RCHY1, SBK1, RHEB, CUL5, MYCT1, MLH3, SSB, TRAM1, EXOSC8, ELK4, ACAA2, CKS1B, CD47, DYNC1H1, ALDH6A1, NSUN2, ADA, VAMP8, RMC1, NUP37, SLC35A3, MYB, SIDT1, NDUFA12, CLNS1A, ATP5MG, ACRBP, LAX1, ACYP1, TMEM87A, SH3BGRL2, ISOC1, YARS2, ZNF621, POLE3, MRPS23, WRNIP1, VCL, PPM1K, WDR75, ZNF664, ZNF689, HECTD1, HCST, KIFAP3, SGPP1, LFNG, RABEP1, MTMR12, NOAZFP, GBP4, RBM3, SAMD3, PCNP, CD244, LPXN, DDHD2, TSR1, PER2, PPAT, SAAL1, PBX3, APEX1, KLRF1, SKP2, PIGF, RPL8, CYP20A1, NDFIP2, GLO1, MMD, AASDHPPT, PPA1, ATP6V0A2, CMAS, VDAC3, NIP7, BRWD1, CD48, MRPL15, PLCXD1, SLC25A15, CD9, ANAPC10, PUM1, PGRMC1, SEH1L, UBQLN1, CAVIN2, RFX5, NDUFB5, ADGRG5, ZHX1, ACAT2, GTF3C2, GZMA, NNT, NSUN6, KLRD1, ACADM, FAM20B, AK3, TMEM126B, STAT1, LPIN1, ADRB2, CKAP2, EIF2B2, RHOF, VPS29, SLC66A3, CLC, RABGGTB, GPR18, SCARB2, DENND2C, CHD9, CHCHD3, PCBD2, SLC29A1, COMMD3, CBFB, THAP11, NOL11, DPY19L1, UCHL5, TNIK, LRCH3, SRFBP1, ABHD6, PNMA1, DNAJB9, EIF2B1, MARS2, TMED3, PSMD10, MTSS1, RPL22, ENPP4, SLC6A16, PROS1, COPS8, MAN2A1, CLCN3, MRPL32, KCTD10, COX7C, HIGD1A, AKAP11, TXK, PSMC2, ITGB1, LETMD1, UST, RHOC, KLHL6, PSMA5, RAP2A, GNLY, ARV1, LANCL1, SH2D1A, SLC25A20, CHST12, ATP5PF, LY9, LSS, ST3GAL5, PRDX6, SLC25A5, IGFBP7, COX6C, NKG7, ARHGEF3, CFAP161, OTUD4, GALK2, SPRED1, MRPS33, MRPL18, SH2D1B, TMEM41A, LIG3, PTGS1, ZMYM6, PDCD6IP, INSIG1, DYRK2, METAP1, ZMYND12, PDHA1, ZCCHC17, YWHAH, PTGDR, ORMDL1, PRMT6, SNAPC3, DERL1, CDK6, CTSC, DPY19L4, SPCS1, TSPYL1, CD160, TBCA, PDGFD, ATP2C1, CDK2AP1, NRIP1, WWP1, ZNF22, RCN2, TGDS, GIMAP6, CCT8, MRPS21, FUBP3, ADAMTS1, PUM3, DUSP5, TUBB1, F2R, PPP3CC, DNMT1, SOD1, SOCS4, CHN2, MGAT2, FEZ1, SCRN1, PF4V1, MRPL3, ARL4C, RPL15, CA2, POP4, FASLG, HLA-DMB, LARP1, SDAD1, GPD1L, TUBG1, SLC45A3, PHACTR4, KLRG1, UBE3A, NUP160, CX3CR1, GOSR2, ALDH3A2, SMAD5, MPHOSPH9, GNPTAB, PIGW, DHX36, LEPROT, YES1, MCEE, HSPA14, MS4A7, UNC50, XPNPEP1, COX17, ATP5PO, CRY1, PYHIN1, WDR36, APOL3, GOLT1B, DDX21, MAX, HMG20A, HSPE1, CALM1, COX7A2, PWP1, FBXO5, SLAMF7, MAP4K5, RTL6, CMTM5, ETFA, WEE1, CCL5, MGLL, CLEC2D, RBM17, IMP3, CLEC1B, KIAA1191, SMAD7, PDCD5, BUB3, CNDP2, ACTL6A, HDDC2, PIGK, RPL11, DOCK10, PDLIM1, GNPDA2, MTIF2, SNTB1, GFI1B, BBX, C19orf12, PLAGL2, PLRG1, KLRB1, TMEM9B, THUMPD3, ATP1B1, ITGA4, ALOX15, BBS2, GFOD1, HEG1, RPL19, EOLA2, NKTR, NPC1, NIF3L1, YWHAQ, FNBP4, TARS1, KCTD6, BCAP29, PRPSAP2, TMEM14C, UBP1, NDUFS4, RUNX3, C1QBP, TRAM2, KLHL20, TMEM38B, SLC30A7, EHBP1, BFAR, ESD, RNF125, FUBP1, PSMA3, SMPD3, GRSF1, IQCB1, RCBTB1, CANX, UPF3B, STK39, CD38, TRAPPC2, NUP107, GIMAP7, RHOBTB3, IFNG, ERH, BCOR, SLC7A6, SINHCAF, LRRC40, RARS1, PAFAH2, AGPS, MTR, GCH1, MRFAP1L1, SFT2D2, CREB3L2, PPP2R2B, FBXO21, TOMM20, ACP1, COG6, GNG11, TES, GSTO1, COMMD10, PLAAT4, DENND2D, ZMYM4, TNPO2, EOMES, ABCB1, IL2RB, ZZZ3, TMTC4, OTUD6B, FAM3C, RPE, PPBP, USP16, SPATS2, ILF2, ANKMY2, ANAPC5, GUCY1A1, RPS5, LIMS1, POLR1C, SUSD1, SNRPG, TOMM70, ZNF451, PLAC8, NAP1L1, ZNF16, PCCA, INPP1, RPL12, PCGF6, PAQR8, LLGL1, COPS4, CRBN, SRPRB, AKR1C3, ITGA2B, ZFAND1
